Paper: PMC6938408 (part 1 of 2)
Source: Rummagene, which extracts columns of genes from supplementary tables. Genes are given as human symbols even where the study used another organism, and not in the table's order.

Column: pone.0226190.s004.xlsx-C1-Unnamed_1
Caption: The gene membership per community are reported in **S4 Table**  The gene membership per community found by means of the proposed method.(XLSX)  Click here for additional data file
Genes (66): ITGB5 RNF11 RO60 SHC1 IARS1 CTDSP2 SASH1 NDUFB5 FXYD1 HSDL2 RNF38 EIF3M ARFGEF2 TM2D3 PAPSS1 ARMCX6 DLD MGST3 RIN3 DNAJC6 TCF7L2 ATP5F1A COX7B THYN1 TLK1 MRPL3 CEP15 ARHGEF40 SEC31A WAS BEX3 COX6A1 FTL ENTREP1 PRKACB NDUFA6 DYNLL1 UQCRQ RTN3 PPIA NDUFB1 DDX27 GHITM ALDH5A1 SLC38A10 SEMA3F ZMAT3 ACLY CD200 DDAH2 RASL12 SNRK LRP10 MRPL20 OAT COX6C BEX4 CTBP2 ITPKB ARL6IP1 PAX6 FAM3C GNA12 WBP1L EBAG9 AASDHPPT

Column: pone.0226190.s004.xlsx-C2-TUBB2A
Caption: The gene membership per community are reported in **S4 Table**  The gene membership per community found by means of the proposed method.(XLSX)  Click here for additional data file
Genes (34): TBC1D9 ISCA1 ASTN1 PDHB HLTF TIMM17A UQCRC1 MDH1 NDUFA2 ATP5IF1 DCTN3 FABP7 MEAF6 ATP9A PPP2R2B APLP2 HLA-A GGCT DMXL2 ITPK1 CLDN5 ATP5F1C ADGRL3 FBXW4 LDHA PFKM HSD17B7 CCNH NDFIP1 GPM6A ECHS1 TCERG1 SNRPA1 SLC6A1

Column: pone.0226190.s004.xlsx-C3-ABR
Caption: The gene membership per community are reported in **S4 Table**  The gene membership per community found by means of the proposed method.(XLSX)  Click here for additional data file
Genes (38): RPL8 CHD1L MARK4 TOB1 HNRNPU PRR36 CTSD RPL11 PCM1 ERBB4 CXADR RPL18 SP3 CYP46A1 MTMR1 COL4A2 MSRA KPNA6 MMP24OS KATNB1 CACNB3 RPS3 RHOA STK24 NUCLEOLIN RPS9 ANP32A DPP6 PFDN5 YTHDC1 FAM53C RPL36 RAB15 RPL35 RPL12 MRFAP1L1 CHKA ZNF532

Column: pone.0226190.s004.xlsx-C4-IDS
Caption: The gene membership per community are reported in **S4 Table**  The gene membership per community found by means of the proposed method.(XLSX)  Click here for additional data file
Genes (9): SRSF1 PANK2 KCMF1 EGR4 RTN2 RTF2 KCNN1 PLXNA1 PSD

Column: pone.0226190.s004.xlsx-C5-ACTB
Caption: The gene membership per community are reported in **S4 Table**  The gene membership per community found by means of the proposed method.(XLSX)  Click here for additional data file
Genes (35): CHMP1A KRT10 PSMD11 APOE DDX41 UBE2B OGDH MID1IP1 ARFGAP2 SDC3 PADI2 ARL6IP4 NUCB1 CAPN2 PPP1CB AGPAT1 ACTR1A PEPD ALDH1L1 TCF25 NRSN2 CHD8 ARPC4 ADORA1 HECA PPP1CC PYGB NASP AP2B1 SPTSSA ATP1B3 ZC3H14 FKBP8 PDXK WDR13

Column: pone.0226190.s004.xlsx-C6-MT2A
Caption: The gene membership per community are reported in **S4 Table**  The gene membership per community found by means of the proposed method.(XLSX)  Click here for additional data file
Genes (26): NCK2 MT1E MT1M CD163 MT1X RSL1D1 DTX4 ETS2 RFC5 DUSP1 IRS2 CHPT1 MT1G CDC42BPA RNF24 KLHL2 MSX1 RGS1 FAM171A1 NFIB SEC14L1 MT1HL1 MT1F IL17RB MT1H DPP8

Column: pone.0226190.s004.xlsx-C7-NDRG2
Caption: The gene membership per community are reported in **S4 Table**  The gene membership per community found by means of the proposed method.(XLSX)  Click here for additional data file
Genes (12): JTB RAB29 GNG5 TMEM70 STAU1 ALOX5AP DDOST ACTR3 UBE2D2 MRPL49 GLRX5 BLOC1S1

Column: pone.0226190.s004.xlsx-C8-GPM6B
Caption: The gene membership per community are reported in **S4 Table**  The gene membership per community found by means of the proposed method.(XLSX)  Click here for additional data file
Genes (28): ALDH3A2 RAP1B KARS1 FLOT1 SIAH1 PPP1R1A CDK2AP1 HNRNPAB DEXI EPS8 SNN TENM4 MCUR1 DYNLT1 AFTPH VCL PLPP1 CLCN6 HSD17B10 ENTREP3 FADS2 CEBPB KBTBD11 GTF3A APPBP2 TRAM1 BDH2 ZFP36L2

Column: pone.0226190.s004.xlsx-C9-CAMK2N1
Caption: The gene membership per community are reported in **S4 Table**  The gene membership per community found by means of the proposed method.(XLSX)  Click here for additional data file
Genes (61): CREBL2 CYBA REPIN1 TMEM158 C1orf21 COX5B DHX30 RAB11FIP3 RALGPS1 SLC30A3 ZC3H13 SRGAP3 CDC34 GFOD1 FASN UBE2S MAEA PACSIN2 SDR39U1 SAFB2 ARMH3 ATR STX16 ICAM5 MICAL2 PUF60 OLFM1 EIF3G PTK2 TXNL4A TBC1D1 MGLL PMPCB TACC1 NLGN4X PNISR ZMIZ1 AHCYL2 CXCL14 RNF44 NOL9 HIGD2A DNAJC11 HBS1L MSRB2 PGBD5 CABP1 CCDC85B ELAVL1 HEXIM1 TNFRSF25 PCSK1N PPL ZNF22 PURA IMPDH2 MRPL23 PRR7 VPS51 REV3L DCXR

Column: pone.0226190.s004.xlsx-C10-UBA1
Caption: The gene membership per community are reported in **S4 Table**  The gene membership per community found by means of the proposed method.(XLSX)  Click here for additional data file
Genes (21): DYNC1H1 BCAP31 APBB1 STAG1 DDX21 ID1 GRINA ASCL1 NDUFA10 PSMC5 PFDN2 ITPA NDUFV1 CUEDC2 PIN1 BSG NAXD CORO1C SH3GLB1 ATP5MC2 MYG1

Column: pone.0226190.s004.xlsx-C11-EEF1A1
Caption: The gene membership per community are reported in **S4 Table**  The gene membership per community found by means of the proposed method.(XLSX)  Click here for additional data file
Genes (8): CIZ1 PNPLA2 TECR ASH2L TPD52L2 SPN FH TMSB4X

Column: pone.0226190.s004.xlsx-C12-HMGB1
Caption: The gene membership per community are reported in **S4 Table**  The gene membership per community found by means of the proposed method.(XLSX)  Click here for additional data file
Genes (6): ILK TLE2 GFOD2 CSF1 SLC6A12 SPHK2

Column: pone.0226190.s004.xlsx-C14-SPARCL1
Caption: The gene membership per community are reported in **S4 Table**  The gene membership per community found by means of the proposed method.(XLSX)  Click here for additional data file
Genes (74): EMX2 EDNRB SLC1A3 GJA1 ID4 ZNF423 DARS1 ZBTB20 BAALC SIRPA ROGDI SRPX GPR137B AUTS2 HNMT FUT9 TNIK CSTB ZNF106 PPFIA1 NOTCH2 TMEM176A ETNPPL C6orf62 STAT3 ATP1B2 GNG12 PKIG GEM MED13L TMT1A PIK3C2A ASXL2 NTRK2 HIPK1 CSGALNACT1 TSPAN6 FGF2 ARHGEF6 PALLD NEBL OSBPL11 EZR SLC4A4 PLOD2 TRPS1 GRP RHOB GOLM1 ERLIN2 SLC14A1 CTNND2 ZEB1 KRCC1 AHCYL1 MAP3K5 ARHGAP5 CDH2 PRCP ADGRA3 CMTM6 PTPRZ1 ABCD3 TRIL PTTG1IP ASPH CD164 PDLIM5 AHNAK TMEM47 ATP1A2 CCN1 FAT1 KDM3A

Column: pone.0226190.s004.xlsx-C15-ALDOC
Caption: The gene membership per community are reported in **S4 Table**  The gene membership per community found by means of the proposed method.(XLSX)  Click here for additional data file
Genes (81): PTPN11 ARRB1 SNCG PDE2A MAP1A KIF21B PAK3 VWF NOS1AP GLUD1 SPTBN2 SLC4A3 EEF2 IQSEC3 GRAMD1B SYNM MADD NF2 AP1S1 PCDH7 DGKZ NCAN SPTAN1 MYL6B CDH18 ENTREP2 RAP1A CPNE6 BCR ATP6V0E2 RUNDC3A UROS CDK14 DLG4 KCTD13 SPOCK2 HYOU1 PIP4K2B EPM2AIP1 RPS15A CADM3 REEP2 SLC1A4 STUM CAMTA2 PRKCB PLPPR2 CCDC92 RBFOX2 ARL1 EGR3 RETREG1 SHC3 PIP5K1C SYT17 RAD23A HNRNPM BBLN BLCAP DUSP6 DENR TTC9 SNRNP25 GABBR1 DDN KCNAB2 PPP1R11 CA11 RUSC2 CBX6 PTPRA ARL2 DMTN SRM BAP1 ROCK1 MLEC SLC8A2 DLGAP4 SIN3B AGAP2

Column: pone.0226190.s004.xlsx-C16-APLNR
Caption: The gene membership per community are reported in **S4 Table**  The gene membership per community found by means of the proposed method.(XLSX)  Click here for additional data file
Genes (74): ADIRF CTSH TJP2 ZFP36L1 CD81 HSD17B12 ZFAND6 PSIP1 S100B ASS1 GSTM3 AGT TNC SOX9 PLTP WWTR1 PLSCR4 MAOB GMPR KHDRBS3 CHI3L2 IGFBP7 RYR3 CD44 C3 COLEC12 WLS PABPC1 KIF5A CRYL1 DTNA ZDHHC7 COPE PLIN1 PLAAT4 SLCO1C1 ALAD HSPB8 GLUD2 FABP5 LRIG1 NPC2 HLA-DPA1 ECM2 F3 ALDH9A1 LGALS3 SORBS1 DPYSL3 ANGPT1 TPPP3 SEC11A CDC42EP4 PRR13 ANP32E ITM2C SAR1A TIMP3 UBE2Q1 RHOC GPNMB BBOX1 PRDX6 CD99 JADE2 AMIGO2 LGALS1 ALDH1A1 MSN CETN2 C1S SERPINB6 AK1 GNAI2

Column: pone.0226190.s004.xlsx-C17-SATB1
Caption: The gene membership per community are reported in **S4 Table**  The gene membership per community found by means of the proposed method.(XLSX)  Click here for additional data file
Genes (31): RPRM CLIP3 SHANK2 TSC1 TLN2 LRRN3 IPO9 KCNB1 BBS1 R3HDM2 DENND4B PIK3R3 PTGER3 RIPOR1 RUNX1T1 FSD1 CHD5 ATOX1 SEC61B EVL NDUFB8 ATAT1 TCF4 SSBP3 RUSC1 VWA8 LZTS3 ACVR1B CHKB CLOCK ATP13A2

Column: pone.0226190.s004.xlsx-C18-PTGDS
Caption: The gene membership per community are reported in **S4 Table**  The gene membership per community found by means of the proposed method.(XLSX)  Click here for additional data file
Genes (10): S100A1 PLPPR1 PAMR1 PTN ACSBG1 AXIN1 C8orf33 S100A13 TTYH1 ASRGL1

Column: pone.0226190.s004.xlsx-C19-HPCAL1
Caption: The gene membership per community are reported in **S4 Table**  The gene membership per community found by means of the proposed method.(XLSX)  Click here for additional data file
Genes (10): FAM168A SMARCA4 USP11 TRAP1 SBF1 NPDC1 RNF208 NSL1 PRKCZ ABHD10

Column: pone.0226190.s004.xlsx-C20-CST3
Caption: The gene membership per community are reported in **S4 Table**  The gene membership per community found by means of the proposed method.(XLSX)  Click here for additional data file
Genes (8): SSPN ANOS1 LOC728392 PLPP3 NTSR2 PKIA NR2E1 DOK5

Column: pone.0226190.s004.xlsx-C25-HSPA1B_HSPA1A
Caption: The gene membership per community are reported in **S4 Table**  The gene membership per community found by means of the proposed method.(XLSX)  Click here for additional data file
Genes (42): GPRC5B CHN2 SH3BP4 CEP350 NEK9 ZCCHC2 RAB8A PTCH1 CDH19 QDPR EFHD1 SLCO3A1 PDS5A ANKRD49 TCF12 SGK1 PRRC2C MYBPC1 CARS1 SETD2 NT5C2 STAG2 MAFF RGCC IST1 CDKN1C WWP1 SELENOP NFYB ARF5 KAT6A PAPOLA PPM1B POLDIP3 MAX OR7A5 H2AC6 LRP4 H2BC5 HSP90AA1 MARCHF8 PRP4K

Column: pone.0226190.s004.xlsx-C26-SPP1
Caption: The gene membership per community are reported in **S4 Table**  The gene membership per community found by means of the proposed method.(XLSX)  Click here for additional data file
Genes (39): RAPGEF5 SLC39A6 APOD SNAP23 SMC1A CLK1 RPL27 MAPK6 LYRM9 TAOK3 RAB6B POGK IQGAP1 ANKRD10 CTNNA1 OSBPL1A RMND5A VPS13C SYNCRIP TTLL7 DEK STXBP3 TRA2B SMAD7 HNRNPH3 PLPP2 ENTPD6 ABCA8 DPF2 NRXN3 IVNS1ABP RNF138 SLC38A2 ADAMTS1 SF3B1 CDKN1B RPS16 CALD1 TNKS

Column: pone.0226190.s004.xlsx-C27-PLP1
Caption: The gene membership per community are reported in **S4 Table**  The gene membership per community found by means of the proposed method.(XLSX)  Click here for additional data file
Genes (41): KAT2B PTMA SUN2 ADAM10 TSC22D4 LBR ANKRD40 CLK4 HK1 PTPRD MAP7 RPL39 ST18 SOS2 MYOT HBP1 PRPF40A DST ITGB1 MAN2A1 SET ERBIN ENAH UPF3A PRRG1 NEK7 SPAG9 GPR37 TASOR YES1 LPAR1 TMBIM6 PHLPP1 RPS28 FRMD4B GOLGA7 FBL CRMP1 RBL2 ITPRID2 NDRG1

Column: pone.0226190.s004.xlsx-C30-RPS12
Caption: The gene membership per community are reported in **S4 Table**  The gene membership per community found by means of the proposed method.(XLSX)  Click here for additional data file
Genes (53): VAMP4 CLDND1 PFN1 DCTN6 NGDN DOCK10 GNAI1 CX3CR1 ADO TM2D1 ZNF706 USP16 PRUNE2 RNF13 FGFR2 SLC35A5 SC5D SCARB2 VPS33B ENPP2 ENPP4 UGT8 RCAN1 YBX1 TYMS PDCD6IP LAMP2 SQLE KHDRBS1 PKP4 EMC2 LIPA HSD17B4 UBL3 PIGK ENDOD1 GSN RPS29 AMD1 LANCL1 RNH1 ATG3 C5orf15 SSR4 PLCL1 MFSD1 SPOCK3 RNF130 VAMP7 DYNC1I2 CA2 POLR2G TMEM144

Column: pone.0226190.s004.xlsx-C31-CNP
Caption: The gene membership per community are reported in **S4 Table**  The gene membership per community found by means of the proposed method.(XLSX)  Click here for additional data file
Genes (28): PLAAT3 ZKSCAN1 CDK5RAP3 SLCO1A2 MCAM CLCA4 PSEN1 SCD PMP22 TALDO1 FBXO7 DOCK1 NPAS2 CYB5R2 RNASE1 SPAG16 CHTOP MAG SRRM1 BACE1 PIGT TGFA HLA-DQB1 PLXNB3 NBR1 CNPY2 CDC42EP1 MOG

Column: pone.0226190.s004.xlsx-C32-TF
Caption: The gene membership per community are reported in **S4 Table**  The gene membership per community found by means of the proposed method.(XLSX)  Click here for additional data file
Genes (33): LARP6 NPC1 EVI2A FA2H MTUS1 CAV1 SYNJ2 MAN2A2 NINJ2 RASGRP3 ALCAM TMEM258 MARCKSL1 DNAH17 SLC31A2 HSPA2 AATF SLC11A2 SEPTIN8 RAB33A PDE8A CERS2 LITAF TMEM87A MTRR ASPA ZNF536 INPP1 OLIG2 SH3GL3 PICALM SYNGR2 KLK6

Column: pone.0226190.s004.xlsx-C34-RPS10
Caption: The gene membership per community are reported in **S4 Table**  The gene membership per community found by means of the proposed method.(XLSX)  Click here for additional data file
Genes (36): PPME1 NET1 TMEM123 IGFBP5 RPS14 MBNL2 RIN2 RPL9 RPL38 RPS6 FTH1 RPL7 RPS27 RAD21 RPS23 HDAC2 DOCK9 RPL41 RPL34 SORT1 ADGRF5 AMPD2 MAPK8IP3 ATXN7L3B BCL11A RPL30 RPLP1 RAB26 NCKIPSD RPS17 CSTPP1 ZC2HC1A RPS27A TP53BP1 NAP1L1 RPL32

Column: pone.0226190.s004.xlsx-C35-SYS1-DBNDD2_SYS1_DBNDD2
Caption: The gene membership per community are reported in **S4 Table**  The gene membership per community found by means of the proposed method.(XLSX)  Click here for additional data file
Genes (22): ERBB3 ARHGEF2 CYTH1 VWA1 CNTN2 JAM3 SMARCA2 LHPP FNBP1 CNDP2 AGTPBP1 SLC48A1 RASSF2 COL4A5 LGALS3BP KIF13B PLLP GREM1 MAL SEMA4D TBC1D12 RHOG

Column: pone.0226190.s004.xlsx-C36-B2M
Caption: The gene membership per community are reported in **S4 Table**  The gene membership per community found by means of the proposed method.(XLSX)  Click here for additional data file
Genes (37): MAPRE1 TMX1 MYO6 CEP170B APBA2 MPC1 SMARCE1 BHLHE41 SPCS3 FUT8 SEPTIN10 SYPL1 OSBPL9 DIXDC1 TIA1 CD46 TMEM165 HLA-C RPS25 GALNT7 MFAP3L CLIC4 CYP2J2 PCMTD2 MSMO1 RCBTB2 RDX DBI PLS3 EPB41L2 MAP4K5 WASHC4 ANXA5 NCOA4 STX12 SERINC5 GNAO1

Column: pone.0226190.s004.xlsx-C37-HNRNPA1P10_HNRNPA1
Caption: The gene membership per community are reported in **S4 Table**  The gene membership per community found by means of the proposed method.(XLSX)  Click here for additional data file
Genes (52): TLE4 ZC3HAV1 ATP5ME CEBPD LMF2 TNFRSF1A MBOAT2 TPD52L1 ZEB2 SLC5A3 CAPNS1 CRISPLD2 TMEM243 CYB5R3 RPS19 PTP4A1 ATP5MC1 AFF1 TXNL1 CD47 CAPZB LMAN2L GRB10 EIF5 MAT2A HTATIP2 YIPF6 FARP1 FBXL14 TMBIM4 LRP2 C2CD2 MANF MAFG BCL6 SREK1 H2BC21 YTHDF1 CSNK1A1 ADCY2 MCCC2 SLC30A1 SESN1 SPRY2 WDR45 NEO1 NONO TXNIP RAB5A PPM1A JMJD6 BANP

Column: pone.0226190.s004.xlsx-C38-IFITM1
Caption: The gene membership per community are reported in **S4 Table**  The gene membership per community found by means of the proposed method.(XLSX)  Click here for additional data file
Genes (43): STAT1 TAP1 HERC6 IFI6 IFI44L MAFB RALGAPA1 IRF9 KDM5C OAS1 TEX261 CMC2 S100A10 NEMF TIMP1 DDR2 AKR1A1 MEPCE EIF2AK2 IFIT3 IFI16 TEX2 ADAR TCTA IFIT1 FSTL1 MX1 CERT1 PHF11 ZNF747 SETD1B RAMP3 IRF7 FKBP15 PTPN2 CLCC1 TMED9 MAN1C1 PIGG BTN3A1 ISG15 CIB1 STAMBP

Column: pone.0226190.s004.xlsx-C39-CD74
Caption: The gene membership per community are reported in **S4 Table**  The gene membership per community found by means of the proposed method.(XLSX)  Click here for additional data file
Genes (19): HEG1 USP7 CBX7 FCER1G U2AF1 KTN1 USP22 AP2A2 HLA-DPB1 SNPH CLASP1 KLHDC10 ATG9A MAPRE2 SLC25A11 LRRTM2 ATP6V0A1 MAPT ZER1

Column: pone.0226190.s004.xlsx-C40-LOC101060373_NOMO3_NOMO2_NOMO1
Caption: The gene membership per community are reported in **S4 Table**  The gene membership per community found by means of the proposed method.(XLSX)  Click here for additional data file
Genes (16): UBE3A CHD9 SEMA3C GPAA1 RALB PFKL PDZD2 BIRC2 RASAL1 PAXBP1 PPA1 FDFT1 CCNG1 S100A4 ARHGDIA ASB13

Column: pone.0226190.s004.xlsx-C41-MT3
Caption: The gene membership per community are reported in **S4 Table**  The gene membership per community found by means of the proposed method.(XLSX)  Click here for additional data file
Genes (25): SDC4 SNTA1 GSTM2 CSDC2 ZHX3 DUSP3 SRRM2 CTDSPL ACADVL MPHOSPH8 SETD5 IQCK RHOBTB3 GSTM1 PTS SMN1 WFS1 GATAD2A NUCKS1 TRIM8 RBM6 RERE PLEKHA5 EIF3B KIF5C

Column: pone.0226190.s004.xlsx-C42-TIAM1
Caption: The gene membership per community are reported in **S4 Table**  The gene membership per community found by means of the proposed method.(XLSX)  Click here for additional data file
Genes (17): SYN2 COL6A3 NISCH SLC25A22 STX1A UBXN1 PARP4 SLC47A1 ATP2C1 PDYN MERTK LEPROTL1 SEMA5A VEGFA GAD2 SLC39A14 NTRK3

Column: pone.0226190.s004.xlsx-C43-ITM2A
Caption: The gene membership per community are reported in **S4 Table**  The gene membership per community found by means of the proposed method.(XLSX)  Click here for additional data file
Genes (12): ABCG2 UNC119B DUSP26 WWOX THRA EPAS1 TFRC GLTP AP3D1 TNFAIP1 RGS5 CLTB

Column: pone.0226190.s004.xlsx-C44-RPS15
Caption: The gene membership per community are reported in **S4 Table**  The gene membership per community found by means of the proposed method.(XLSX)  Click here for additional data file
Genes (8): RNF144A ARHGEF7 TIAL1 TBCB HDAC5 DLG1 NDUFS7 STMN1

Column: pone.0226190.s004.xlsx-C45-PON2
Caption: The gene membership per community are reported in **S4 Table**  The gene membership per community found by means of the proposed method.(XLSX)  Click here for additional data file
Genes (5): SRSF3 LDLRAD4 RCBTB1 CLNS1A FUBP3

Column: pone.0226190.s004.xlsx-C48-HBB
Caption: The gene membership per community are reported in **S4 Table**  The gene membership per community found by means of the proposed method.(XLSX)  Click here for additional data file
Genes (5): PBX2 ETV5 MRPL33 DUS2 HNRNPL

Column: pone.0226190.s004.xlsx-C59-CFL1
Caption: The gene membership per community are reported in **S4 Table**  The gene membership per community found by means of the proposed method.(XLSX)  Click here for additional data file
Genes (44): YTHDF2 AKAP13 TRIOBP ELOC TMEM214 MAST2 ATF2 TCEAL1 ACTMAP PAK4 CCT7 SIDT2 CTSB SH3YL1 PRRC2B NRDC FBXO3 PCNX2 HECTD3 XKR8 RMDN3 ZC3H15 ERH TESK1 ATP5PF EMC7 MUTYH CHFR GCC2 NFATC2IP ARCN1 CCT6A SARAF KDM2A NPRL3 EIF1B SEC61G PLEC HNRNPDL SREBF2 RAD23B IPO7 LZTR1 SUMO1

Column: pone.0226190.s004.xlsx-C60-NDUFB2
Caption: The gene membership per community are reported in **S4 Table**  The gene membership per community found by means of the proposed method.(XLSX)  Click here for additional data file
Genes (17): MAPKAPK2 EXOC1 ARHGEF18 STAM TNIP2 PRKD2 PLA2G5 KCTD2 VBP1 FAM50A ACTR6 LRCH4 TRIP10 TGFB1I1 BGN SAFB ITSN1

Column: pone.0226190.s004.xlsx-C61-LOC101930075_NPIPA8_NPIPA7_NPIPA5_NPIPA2_NPIPA3_PKD1P1_NPIPA1
Caption: The gene membership per community are reported in **S4 Table**  The gene membership per community found by means of the proposed method.(XLSX)  Click here for additional data file
Genes (41): HIGD1A KATNIP MAST4 RPN2 DCHS1 LDHB DDX50 RAB2A PGK1 COX7C SRP9 CXXC1 ATP5PB RIDA MBD3 ABI1 NDUFB4 PPP1R26 GABARAPL2 VDAC2 TSPAN3 JARID2 SH3BGRL MAP1LC3B SMARCA1 CPE RAN PRDX3 MAPKBP1 AKTIP ADH5 CUL5 RCN2 SUGP2 CCT2 NPEPPS GET1 JAK1 DSTN TFG SNRPE

Column: pone.0226190.s004.xlsx-C62-ITM2B
Caption: The gene membership per community are reported in **S4 Table**  The gene membership per community found by means of the proposed method.(XLSX)  Click here for additional data file
Genes (66): PHC1 IGHMBP2 TMEM184B IFNA17 SCLY PAPPA2 SCD5 C1QL1 HAUS5 UBN1 ARL8B RING1 MUC5AC FOXJ2 SUCLG1 FBXL5 SIRT3 TCTN3 TBC1D2B ALS2CL KCNMB1 PSME1 WRAP53 GRIN2C TMPRSS15 MIER2 NOD1 HGH1 SLC4A7 IL17RC MMP14 ILF3 SFTPB FBXL12 DHX32 WNT6 E2F4 ATP5F1E CGGBP1 METTL5 PAX8 UBE2D4 SH3BGRL3 ITPKC RASSF7 ANK2 TRIP12 SPSB3 NDUFB3 FZD4 MTMR9 ZNF384 DDX11 PHF1 DUS1L XDH MYO1F HSPB6 SLC2A1 OPHN1 BZW2 FAXDC2 SLC12A7 N4BP1 A1CF DENND1C

Column: pone.0226190.s004.xlsx-C63-SNX3
Caption: The gene membership per community are reported in **S4 Table**  The gene membership per community found by means of the proposed method.(XLSX)  Click here for additional data file
Genes (63): ATOSB ZNF629 KXD1 TIMM9 CD1A LUZP1 MAPK11 SRSF7 SEC24A PTCRA EPOR PSKH1 PRX AGPAT2 CHST8 POP5 GRIK5 FOXN3 DDB1 GSTM5 PUS7L TSPOAP1 RBMX2 EIF3J SPATA2L TRIM14 SORBS3 TAF7 DGKA PPM1F MCM3AP TNR FKBP9 ORAI3 SLC5A5 COL11A2 CIDEC GRIK2 ZNF587 PPP2R5D SEMA4G MAZ CFLAR CEP250 LMBR1L MXRA8 ARHGAP33 BZW1 FASTK FXYD3 KLHL22 RNASEH2B IMPDH1 ZNF432 PGLYRP4 OSBP BICD2 MYO1C FUT6 NPPA SLC22A14 CACNG4 RABEP2

Column: pone.0226190.s004.xlsx-C65-LOC102724993_LOC101930075_NPIPA8_NPIPA7_NPIPA5_NPIPA2_NPIPA3_PKD1P1_NPIPA1
Caption: The gene membership per community are reported in **S4 Table**  The gene membership per community found by means of the proposed method.(XLSX)  Click here for additional data file
Genes (25): SH2B2 NPIPA1 MINK1 BCLAF1 ZMPSTE24 CARM1 BTBD1 RHOD ARL4D ADAP1 CDIPT HGS CACNB1 TRAPPC9 TBC1D9B DEGS1 PPFIA3 ZBTB7A SNRNP70 HELZ LYPLA2 DPM1 GPC1 EHD1 ARGLU1

Column: pone.0226190.s004.xlsx-C67-CLU
Caption: The gene membership per community are reported in **S4 Table**  The gene membership per community found by means of the proposed method.(XLSX)  Click here for additional data file
Genes (41): NFKBIA KCNH2 ROBO1 NDUFA13 PSAP NAA60 MYL6 GAS2L1 IK ZNF358 TXN2 PPP1R14B POLR2J MAP3K7 TMCO1 CSNK1G2 ARRB2 AKAP8L CALCOCO1 SDF4 VPS52 OAZ2 PLCXD1 DVL1 TRIM2 GNA11 STK11 GAS6 DGCR2 DIP2C NELFB MTA1 TAF10 SELENOW NR2F6 DPYSL2 KDM6B PRKDC GAPDH SLC25A6 TM9SF3

Column: pone.0226190.s004.xlsx-C68-TUBA1B
Caption: The gene membership per community are reported in **S4 Table**  The gene membership per community found by means of the proposed method.(XLSX)  Click here for additional data file
Genes (26): USF2 CCDC28A SRPK2 ALDOA GTF3C2 TRMT112 METTL17 PEF1 PPP2R1A PRR5 PKM NEDD8 CORO1B POLR2L PSMD4 PRELP ATXN7 KLF2 SUPT20H MOCS2 EML3 KPNA1 XRCC6 DNAJA2 ARMCX1 AP2M1

Column: pone.0226190.s004.xlsx-C69-TUBA1C
Caption: The gene membership per community are reported in **S4 Table**  The gene membership per community found by means of the proposed method.(XLSX)  Click here for additional data file
Genes (16): ESD PHC2 ARPC3 GIGYF2 ENOPH1 LRCH3 SNRPD2 WWC1 RNASEH1 PANK3 RANBP2 ZNF444 DDX3X LTN1 GET3 PSRC1
